Paper: PMC8138681
Source: Rummagene, which extracts columns of genes from supplementary tables. Genes are given as human symbols even where the study used another organism, and not in the table's order.

Column: main.nxml--Gene_name
Caption: However, using RNAi method, METTL14 was non-essential in most of breast cancer cell lines (**Table 1**)  List of reported functions of m6A regulatory proteins in breast cancerMETTL3METTL14VIRMACBLL1FTOALKBH5YTHDF3IGF2BP1IGF2BP2IGF2BP3eIF3deIF3hHNRNPCHNRNPA2B1
Genes (12): ALKBH5, CBLL1, FTO, HNRNPA2B1, HNRNPC, IGF2BP1, IGF2BP2, IGF2BP3, METTL14, METTL3, VIRMA, YTHDF3
